Paper: PMC11799314
Gene lists read by software from the paper's tables and supplementary files (Rummagene). Names were converted to human gene symbols, whatever the organism studied; row order is not kept.

Column: 41598_2025_86384_MOESM1_ESM.xlsx-Supplementary_Table_S1-Unnamed_1
Genes (40): AKT1 ARID1A ATM ATR BRAF BRCA1 BRCA2 BRD2 CAMK2B CHEK2 CTNNB1 EGFR EIF2AK4 ERBB2 ERBB3 ERBB4 FBXW7 FES KRAS LRRK2 MAST4 MET MYO3A MYO3B NRAS PIK3CA PIK3R1 PKN1 PRAG1 PRKCQ PRKDC PRP4K PTEN SMAD4 SMARCA4 STK11 TAF1 TP53 TRRAP WNK2
